Paper: PMC9990329
Gene lists read by software from the paper's tables and supplementary files (Rummagene). Names were converted to human gene symbols, whatever the organism studied; row order is not kept.

Column: 12864_2023_9209_MOESM1_ESM.xlsx-Sheet1-Unnamed_3
Caption: Hence, the miRNAs and genes regulated by lncRNA were included in this study (Table **S1**)  Additional file 1: Table S1. The miRNAs and genes regulated by lncRNA
Genes (45): BBX BCAM BPNT1 BSPRY C20orf96 CLN5 CPLX2 DICER1 DIRAS1 FNDC3A FOXN3 GFM2 GTF3C3 HOOK3 LPAR1 MTX3 MYOF NCBP1 NFIX ORAI2 PAPOLG PAPPA PDP2 PLD5 PPM1E PREX2 PRSS16 RAPGEFL1 RIMOC1 RNF168 SGO1 SLC35D4 SLK SNX1 SOCS3 SPSB1 SPTBN4 SRXN1 TCAF2 VGLL3 XYLT1 ZBTB21 ZIC3 ZNF845 ZNF99

Column: 12864_2023_9209_MOESM1_ESM.xlsx-Sheet1-Unnamed_4
Caption: Hence, the miRNAs and genes regulated by lncRNA were included in this study (Table **S1**)  Additional file 1: Table S1. The miRNAs and genes regulated by lncRNA
Genes (46): ABR ATP2A2 B4GALT2 CASK CDC42EP3 CDH22 CERS6 CYGB DCAF12L1 DCX DDIT4 FADS1 FAM168A FKBP5 FOXC1 GCM2 GIPC3 GLIPR1L2 GLP2R GRAMD1B HIF1AN JADE1 KIF1B KMT2A LNPEP LRRTM3 LTN1 MTCL2 NACC1 NECTIN3 PCK1 POU2AF1 PTPN9 RAP2A RTKN2 SH3GLB1 SMAD2 SMCR8 STEAP2 TRAF3 TRIP12 UBE2Q2 USP9X ZC3H6 ZMYND8 ZNF99

Column: 12864_2023_9209_MOESM1_ESM.xlsx-Sheet1-Unnamed_5
Caption: Hence, the miRNAs and genes regulated by lncRNA were included in this study (Table **S1**)  Additional file 1: Table S1. The miRNAs and genes regulated by lncRNA
Genes (47): ABLIM2 ADAMTS6 ANKRD52 APPBP2 ARIH1 AUTS2 CALCOCO1 CAMTA1 CDK17 CHIC1 CLDN1 EDNRB EPB41L2 ESYT1 EVI5L FAM241B GLP2R HTRA3 KAT7 KRT222 MAPK6 MFF ONECUT2 PACS1 PIANP RAP2A RC3H1 RCOR1 REST RPGRIP1L RSBN1 RTKN RTKN2 SMARCD1 SOX8 SPAG9 STARD13 STXBP6 TGIF2 TTPAL VAPB VWF WDFY3 ZBTB4 ZDHHC21 ZNF436 ZNF99

Column: 12864_2023_9209_MOESM1_ESM.xlsx-Sheet1-Unnamed_7
Caption: Hence, the miRNAs and genes regulated by lncRNA were included in this study (Table **S1**)  Additional file 1: Table S1. The miRNAs and genes regulated by lncRNA
Genes (48): ACSL3 AHCTF1 ANTXR2 ARL8B BCL6 C20orf96 CPSF6 DIRAS1 EPHA7 FGF14 FIGN FMR1 FSCN1 GATAD2B GNG13 GPM6A HCN3 HOOK3 KCNB1 LIMS1 LRPAP1 NCKAP1 NDNF NFIA NPTX1 ONECUT2 PDP2 PLEKHS1 PPP2CA PREX2 PRKAR2B RAP1A RAPGEFL1 RBBP5 RCAN2 RGSL1 SCAI SMAD2 SPSB1 SRXN1 ST3GAL2 STRADB TOX3 UBAP1 VGLL3 ZBTB41 ZC3H12D ZNF225

Column: 12864_2023_9209_MOESM1_ESM.xlsx-Sheet1-Unnamed_8
Caption: Hence, the miRNAs and genes regulated by lncRNA were included in this study (Table **S1**)  Additional file 1: Table S1. The miRNAs and genes regulated by lncRNA
Genes (49): ABHD17C ABR AQP9 ARHGAP20 ATP11A BCAM BOK CCNT2 CEP350 COL19A1 DCAF8 DDAH1 DNAJB14 DNAL1 EBF3 FKBP4 HIF1AN HMGXB3 IL17RA IQGAP3 ISOC1 KMT2A MARCHF6 MECP2 MMP15 NACC1 NCBP1 NMT1 PCK1 PELI3 PHF21A POU2AF1 POU2F2 RAP1GDS1 SEL1L SENP5 SMAD2 SMPD1 THAP2 TRAF3 WASF1 ZBTB11 ZFX ZMPSTE24 ZMYND8 ZNF609 ZNF814 ZSWIM5 ZSWIM6

Column: 12864_2023_9209_MOESM1_ESM.xlsx-Sheet1-Unnamed_9
Caption: Hence, the miRNAs and genes regulated by lncRNA were included in this study (Table **S1**)  Additional file 1: Table S1. The miRNAs and genes regulated by lncRNA
Genes (48): ABHD10 ABRAXAS2 ACSL6 AGPAT4 CACNB2 CALCOCO1 CBX6 CCDC148 CD37 CDK17 CRELD2 DLEU7 EML4 EPB41L2 EPHA8 FBXL16 FLI1 GSG1L HOXC8 KMT2C MARCHF9 MARK4 MCF2 NCOR1 NR2F2 PEAK3 PIANP PLCH1 PPP2R2D PPP3CC PSD3 RAP2A RAPH1 RBL2 RNF168 RTKN2 SLC71A1 SMAD2 SMARCD1 SPTSSA STARD13 TENT5A TTYH3 UTP14C VAPB YWHAB ZDHHC21 ZFP36L1
